Paper: PMC12605586
Gene lists read by software from the paper's tables and supplementary files (Rummagene). Names were converted to human gene symbols, whatever the organism studied; row order is not kept.

Column: tlcr-14-10-4449.nxml-Table_3-Role
Genes (7): IL10, IL6, CXCL9, CXCL11, CCL23, CCL20, CXCL8
